Paper: PMC8441365
Gene lists read by software from the paper's tables and supplementary files (Rummagene). Names were converted to human gene symbols, whatever the organism studied; row order is not kept.

Column: EMBJ-40-e107735-s011.xlsx-selected_candidates-Gene_name
Caption: (Fujimuro & Yokosawa, 2005), scanned, quantified and normalised (Fig 1B). As shown in Fig **EV1**  Dataset EV1  Click here for additional data file
Genes (157): ABCF2, ABLIM1, ACOT8, ADRM1, ADSS1, AGFG1, AKIRIN2, AKR7A2, AMOT, AMOTL2, ANKRD13D, ARFGAP3, ASCC2, ASPA, ATP5IF1, ATP6V1G1, ATXN3, BAIAP2, BCKDK, BRWD1, BYSL, C9orf78, CACNB1, CACYBP, CAT, CCNY, CD74, CEP112, CIBAR1, CIMIP4, CPEB4, CRIP2, CSPP1, CSRP2, CT45A1, CTNNB1, CUEDC1, CWC15, DCTPP1, DDX17, DECR2, DHRS1, DHX8, DLG3, DMTN, DNAJB1, DNM2, ECHDC1, ECI2, EEIG1, ENKUR, FAM133A, FAM133B, FAM184A, GATD1, GGA2, GLO1, GMNN, GOSR1, GOSR2, GRB10, GRB7, GSTP1, GTSF1, HADH, HGS, HIP1R, IKBIP, ITGB3BP, JAKMIP2, KCNAB1, KCNAB2, KCNAB3, KIF2C, KIF6, KLC2, LCA5, LCP2, LENG1, MAP2, MARK4, MATK, MBD5, MOB3A, MPP2, MYOT, NELFE, NRBF2, NSRP1, NUDT16L1, OAS1, ODF2, OPTN, PALS1, PARG, PARP16, PDE9A, PDGFB, PDLIM2, PDLIM5, PFKFB1, PFKFB3, PFKFB4, PHF20L1, PICALM, PPCDC, PQBP1, PRC1, PRDX5, PRKRIP1, PRPF4, PRPSAP1, PRPSAP2, PRR13, PRR16, PRRC2B, PSAT1, PTBP1, RAB3IL1, RAB3IP, RALGPS1, RAPGEF3, RBM17, RPAIN, RSRP1, RTF1, S100A8, SASS6, SAT2, SCEL, SEC23B, SF1, SH3GL3, SMAP1, SNRPC, SPATS2, SPRY2, SYCP3, SYTL2, TAOK3, TBC1D22B, TNIP2, TOM1L2, TPPP, TRAF2, TRIM22, TRIP6, TRIR, TYMS, UNG, USE1, USP39, VGLL4, ZC2HC1A, ZHX2, ZNF207, ZSCAN32
